Source: Rummagene, which extracts columns of genes from supplementary tables. Genes are given as human symbols even where the study used another organism, and not in the table's order.

Genes (15): CLDN8, BCL2A1, PHLPP2, SELENBP1, CD55, MMP1, ISG20, MMP12, REG1A, MMP3, HMGCS2, SPINK4, CXCL8, TIMP1, S100A9
Column: 5570731.f1.docx-0-Genes
Caption: Table S1: the different expression genes from GEO datasets  Click here for additional data file

Genes (14): DEFA6, CXCL3, PLEK, S100A8, PCK1, MMP7, SLC26A2, OLFM4, SLC4A4, SELL, DEFA5, CXCL13, ABCB1, IFITM3
Column: 5570731.f1.docx-0-Genes_1
Caption: Table S1: the different expression genes from GEO datasets  Click here for additional data file

Genes (14): C4BPA, EPHX2, TGFBI, IDO1, GUCA2A, C4BPB, REG3A, LCN2, S100P, CASP1, PLAU, DMBT1, AQP8, MT1F
Column: 5570731.f1.docx-0-Genes_2
Caption: Table S1: the different expression genes from GEO datasets  Click here for additional data file

Genes (14): TCN1, CXCL1, NOS2, ADH1C, IL1B, CFI, PI3, CHP2, TSPAN7, TMEM158, REG1B, UBD, MMP9, EXPH5
Column: 5570731.f1.docx-0-Genes_3
Caption: Table S1: the different expression genes from GEO datasets  Click here for additional data file

Paper: PMC8363454
